Source: Rummagene, which extracts columns of genes from supplementary tables. Genes are given as human symbols even where the study used another organism, and not in the table's order.

Genes (1497): NAIP, RBM17, NIT1, TEAD1, TPBGL, DCAF5, P2RX7, FAM221A, ZNF24, NNAT, RPS29, BABAM2, HLA-DRA, SOAT1, TREM2, TMEM243, DUSP6, DSE, SHISA8, USP47, C3AR1, CTXN1, TTYH3, GRHL1, TNFRSF10A, FBXW9, YJEFN3, CAPN5, IMP4, R3HDM4, CEP350, NFASC, ABR, FAM117B, DLG3, ZNF8, DNAL4, FLCN, ZXDC, ZDHHC23, CTTN, ITPRID2, FAM120A, MED31, ERFE, HSPB2, SAMM50, PRMT6, LYZ, FIGN, RIMS1, EGFR, GPRIN1, EPHA5, PHF14, RNF114, CAMKV, NDUFB4, NMT2, NCALD, MED13L, TUBB3, ELP6, IFI16, GRIK2, PSEN2, ZNF805, PTPN2, LILRA6, SOS1, PMPCA, SHF, BTG1, PLPPR3, NACC2, TARBP1, KIAA0753, HDDC2, CSNK2A1, SIRAL2, DNAJC10, ZNF334, KCNIP3, HBP1, COA3, RPUSD3, DTNA, PELI2, IL12RB2, B2M, MAGIX, SLC39A3, SLC25A22, LRFN2, BIVM, CDH8, NPDC1, KCNMB2, DENND6B, ST6GALNAC3, FREM3, TBC1D24, CYP46A1, LRRTM1, KYNU, CCNC, KCNIP1, REPIN1, DDX23, CCDC32, OPA1, RSPH9, IL6ST, HBQ1, EGR3, SLC25A11, IQGAP1, NTRK2, SERPINA5, MCHR2, EMC3, FMO3, IFT52, SSTR1, TMEM8B, BCKDK, PRKRA, ARHGAP5, SRSF7, PCLO, NSRP1, EXOSC5, PHC3, RBM24, POLR3A, BRK1, PTPRN2, FJX1, RHBDD2, LNPK, ABI2, NEMF, WDR37, KYAT3, RFC5, CORO1A, CLIP3, SLC15A3, SRRM1, SPATA13, HIF3A, ETV1, TAB2, IFT22, AGGF1, AASDH, SLC11A1, IPO7, ARFGAP2, NUPR1, C1QC, PRR7, KLHL21, NIPBL, LY96, PAK1, NEU3, MANBAL, PPEF1, C11orf24, CARHSP1, SHISA9, SLC68A1, PLBD1, RTL8C, NECAB2, COL23A1, SPRED1, WDR46, TIAL1, ANKDD1A, MSR1, SLC19A3, APOC1, PHF11, ZKSCAN2, TOR1A, RASGRP1, ICAM5, CDC5L, ZNF503, CCNT1, PRR3, TMC8, ZNF396, MKLN1, FIBP, KPNA1, RUBCN, SLX4, WNT10B, ISG20L2, RBM47, MANEAL, BAP1, ADAMTS5, CAMK4, CARD8, FCGR2C, MRPL42, AHCTF1, SPAG9, ALS2, SLC25A28, PRAF2, ODC1, KLC4, ARHGDIA, LIMD1, PRKAG1, ALDH1L1, WDR18, ZNF785, CEP170B, GALNT18, RND3, SAMD14, EOLA2, FFAR4, MORN3, ITGB2, FANCA, GOSR2, FCER1G, MECOM, TPI1, THPO, CACNG3, CAPN2, SLC39A9, SLC35A2, EGR4, STEAP3, MRPL4, SESTD1, CDKN2C, ST3GAL3, COQ4, NPC2, KLF15, ACP1, ANK1, POLD1, DDN, MFHAS1, AREL1, NAALAD2, LCLAT1, TTC23, TOR1AIP1, SYNE1, ARHGEF6, NMU, RIN2, KIZ, C1orf162, RAB36, TARBP2, ITPA, TECR, BTC, APOL6, STIM1, GPSM3, KDM5A, G3BP1, DPH2, VPS53, HACD4, RGS8, PLEKHG5, CCDC88A, SH3TC1, PHF3, MAP1LC3A, NAV2, SST, SP1, TNIP1, SRSF12, NUDT3, RUNDC3A, LRPPRC, BRD10, KCNG3, CNKSR3, NEK2, SETD3, TM7SF2, VIPR1, FANCB, SLC25A15, HCLS1, SFTPD, NUDCD3, ZHX1, FBXO28, C1QTNF4, ZC3H14, SAFB2, KMO, DUSP4, AFG2A, ACTR2, SMAD5, LAMB1, GSS, DPM2, DPP6, FAM241B, TBC1D4, PLAUR, CHRM4, PGAP3, FIZ1, SQOR, PHYHD1, GALNT17, DCC, C12orf76, PRAG1, CALD1, FUS, KCNQ2, EPHA2, GPR161, C1QTNF2, CHTOP, SIRT2, PPP1R11, C5orf22, OTOGL, MS4A4A, RAB40C, HLA-DMB, PYCR3, ABCD4, IGIP, AIMP2, COL12A1, MPRIP, HPS6, SWAP70, TNFRSF10B, YTHDC1, ATP6V0E2, SGIP1, PACS1, LINS1, PGAM5, HMBOX1, NHP2, ZNF706, TFCP2, RASAL1, MYDGF, CHID1, GKAP1, TAF9B, MAPKAP1, KIF22, TCEAL9, IST1, CRIP2, PRKCG, SIX4, DLL1, MS4A6A, DGKH, SLC30A9, TAF3, NEUROD6, LMBR1, S100A4, NEXN, PWP1, PKN2, GTF3C4, RBM33, YARS1, DOK3, PPIH, MAP3K8, CDH26, PTPN3, PFKFB2, ATG9A, RFC3, ZNF382, GNRH1, ITGB1, CFAP263, KCNJ16, TNKS, AGAP4, CHRNA4, TFDP1, SPPL3, AHRR, CALCB, FAM114A1, KLK5, LRRC7, EFNB3, ZFR2, GEMIN7, FNDC5, DDB2, BDH2, NPAS2, CD2AP, GFAP, GRINA, SELENOP, U2SURP, KYAT1, TAC3, ATG7, FBLN7, TRIM8, PAK6, PITPNM3, CAMKK2, SRR, SPEF1, TAC1, NDUFB6, MORN4, GFM2, MTHFD2L, SLC8A2, AGAP2, LAPTM5, TMEM106B, TEX15, PPP2R1A, HIF1A, LRRC41, EDF1, LCN15, SSH3, GRIA1, LYST, MACROD2, ANKRD50, TPD52L1, SLAIN2, ATCAY, ILDR2, PTPRN, GTPBP3, FARSB, BZW2, KCTD13, EHMT1, NICN1, STK4, ATG9B, BCR, WSB2, DISP2, TSR3, PDCD6, CACNB1, FAM131A, PMM1, CA11, PRKN, LINGO1, ME3, TRIM14, DDOST, SDHAF1, TOLLIP, HSPBP1, WDR86, SHISAL1, JDP2, MBD1, MEX3B, DLL3, MRPL37, BAZ1A, CCND2, SLCO1A2, ST6GAL2, PRELID3A, PMFBP1, CCKBR, MRPS18A, CEP95, UBXN2A, PSMA5, GUK1, COX17, ANKRD13D, FCGR2A, BBOF1, SMAD3, ICA1, SSBP4, TRNAU1AP, IRGQ, SERPINA1, C17orf100, FKRP, SMPD3, SLC35B1, ALOX15B, ANP32B, LCA5, HEXA, FCHSD2, MARCHF4, SLCO3A1, POP4, TNRC6B, SEZ6L, KANK2, PUF60, GNB2, KIRREL3, SUSD4, LCOR, CHFR, HPCA, KCNAB1, TECTA, RNASE6, EARS2, ATAT1, ANO6, DPYD, SRSF1, NAA16, DDX50, IRAK2, RHEB, AP2M1, RFTN2, TRIM4, CIRBP, RASEF, CD99, GGCT, TMEM208, CA10, FBXO9, PPP1R3B, NEBL, NCLN, GLT8D2, GPAA1, NOMO3, KIAA1958, TNS1, STX12, FNIP1, PPP2R1B, KIF1C, OMP, MEIS3, DCUN1D5, SEPTIN7, TBL2, RHBDL3, CCDC121, EDRF1, EMC9, CSPG5, SPATA2L, HDAC9, DIRAS2, MS4A7, ANTKMT, IMMT, MTRF1, GRP, MBNL1, CORT, EXOC7, BMP2K, DMWD, HRH1, SRM, CHPF2, SPP1, STAU1, RBM41, TRIM52, YPEL3, KCNV1, DGKG, TBC1D32, SAMSN1, RERE, MTMR7, EZH1, FBXL4, OVOL2, STK32C, ARFGEF3, SLC8A3, DUSP2, PPM1D, TNFAIP1, MBLAC1, ARAP1, TMEM67, PCYOX1L, USP5, SLC39A7, GART, ISM1, ZBED6, KIF17, GTF3A, NFIC, RHBDD3, COQ7, RNF112, KLF12, RSAD1, HDAC3, PTGER3, CRMP1, CWC27, ANKS6, APLP2, FXN, CD163, ELP2, RFTN1, PPFIA2, STK3, ARF5, STX6, HTRA2, PLPP1, ST8SIA3, CYTH2, CWF19L2, HSD11B2, PBX3, SHISA3, CINP, CPLX3, WDR41, CLEC5A, CELF6, CXADR, KCNK2, APEH, YIF1B, UBE2M, TRIB2, PRXL2A, ZNF664, CACNA1E, PLAA, SLA, ANK3, CASP7, LRRC27, MCRIP1, GPM6A, CLEC2B, LIN7B, S100A8, FOXN3, SELENOH, DLK2, HDGF, PPP1CC, CREBRF, RASL10A, ZNRF1, RPL14, SLC16A2, THEMIS2, HPS3, MED16, RBBP4, NFKBIA, FMNL2, LCP2, LILRA2, METTL14, CYP4Z1, KLHL14, BCL2A1, BZW1, MYNN, FBXW2, PRMT2, TNPO1, C8orf34, INO80D, LRCH1, DNAJC11, UBE2B, VIP, GRIK5, DST, NIPA2, SASH1, SMARCC1, AP1M1, TM4SF18, PLRG1, DLC1, HGSNAT, CDK5R2, CHCHD6, DYRK2, POLR1C, RAB27B, CSNK1D, VEZT, MRPS5, KLC1, SNAP23, PENK, GTF3C3, IFIH1, PDE10A, BEND7, DES, LANCL2, ADTRP, GFUS, DDX54, CRH, S100A9, RUNX2, CELF5, NR4A3, EDA, EEF1AKMT2, SLF2, ASTN1, SARM1, NSG2, LRRC73, ROGDI, CDK16, RNF150, ASL, NUP205, HNRNPR, ITPR2, SULF2, MYL12A, RAD17, ITFG1, SASS6, TRMT61A, PDE7B, NETO2, FOXRED2, FANCD2, SMUG1, FYB1, TBX19, XRN1, PIDD1, HIVEP3, ACP2, RTF1, GBF1, TUBB4B, PLXDC2, ZMYM5, IL36R, MIER1, DDB1, SLC38A2, EPHB3, TEX10, SH2D5, ADRA1B, GUCA1A, THEM6, ARPC4, FLAD1, ADAM11, NKD2, ERBIN, WFDC2, ADCY2, DHRS11, ENSA, ATF7IP2, GARIN5A, FGD4, SYTL3, PTGES3L, POLDIP2, NALCN, TMEM59L, ARHGEF2, MRPS25, PSMG1, STMN3, SAMHD1, SLC6A17, MMD, CCDC152, ATP5PB, BRD8, VAPA, VNN2, JMY, ERI3, EIF2AK2, ANKRD36, CNR1, HSPB1, FDX2, KBTBD2, RIMBP2, NTRK3, MPPED2, VAMP8, IGF1R, GRM8, SRRM2, LTF, SCFD2, SLC46A3, CXCR4, CAST, LAMP2, MIEF1, BFSP1, PPP1CA, DALRD3, CYTL1, HPCAL4, TBL1X, DMAP1, VLDLR, NFAT5, PLD3, PIGX, TBL3, UBE2S, RAB30, IL13RA1, PLBD2, AP4S1, LPIN1, STAG1, CLBA1, PPP1R3D, RHOQ, FCN3, SPRN, PNISR, DOP1A, NIFK, NRSN2, EIF6, ZCCHC8, CARTPT, TXNL1, TSN, ELF1, RICTOR, RPS25, B9D1, SLC45A1, NCOR1, PSME3, SPR, DHX30, NAP1L4, NOL9, DGKZ, CHP1, UNC13A, CXCL16, ARL16, LARP4B, UBE2E3, SP100, CEP152, WTAP, ZBTB14, TRIM5, TRIM47, USP45, LARP7, BEGAIN, CARD16, DNHD1, ACTR3B, MGAT2, TASP1, STAG2, ZFYVE16, CCDC148, PIAS2, CCNY, MED4, MIB1, HRC, PCBP3, ARL9, TNR, ATOH7, CD2BP2, NR1D2, VTA1, DELE1, DOC2A, PPP2R5B, B3GALT6, VAMP2, ENTPD6, SVOP, ZNRD2, RTN4RL2, SLC1A7, RDH12, USP31, ATXN10, OCA2, SLC30A3, PNCK, ACAD9, THOP1, SCIN, CLK1, GALE, EEFSEC, ALOX5AP, PEX16, CPQ, ABCC12, PCBP2, RESF1, RGS1, BBS9, PCGF5, STUM, B4GALNT1, USP11, BBX, ZNF436, PACRGL, MPP2, FANCC, TRIM38, ABCF3, CACUL1, TMEM158, RELA, ZNF496, STOX2, CX3CL1, TEDC1, WBP11, MACROH2A1, TYROBP, PPM1F, TRIM13, PARP9, SETD7, COL26A1, ATL1, SCAF11, ZFAND5, FRYL, SORBS2, EXOSC2, HIGD1B, CTC1, CSPP1, ERGIC1, HLA-F, BAZ1B, CKAP4, LYPD8, TRIM36, TATDN2, UBE2D3, RSBN1, SNRNP48, TOM1L1, SORCS3, GNG4, FXR1, EXTL3, RPS28, PER3, XKR4, SEMA5B, CCNG1, ABCB7, CSF2RA, MACF1, SLC25A44, ANKRD24, MSL1, RPL22, SYTL5, SEZ6, SAT1, TNFSF13B, TMEM121B, CDC42BPA, MTURN, WNK1, PSMA3, MACROD1, MED19, NRCAM, RNF40, NDUFV3, RTBDN, FBXO32, ARHGAP42, ZRSR2, RAB18, CELF2, OLFM1, RNF130, MSANTD4, FHIP1B, PALS1, SIRT1, MECR, SURF4, HIPK2, SLC27A4, CEP41, MCF2L2, RPS6KA5, PTPRA, SYNM, ACSL1, URM1, FMO2, AIDA, CLIP1, PAPOLA, PDE2A, SGSM2, CHCHD3, ERP44, DNAJB5, CLIC2, DPYSL4, SYT5, XPO5, CPNE6, MS4A14, AKAP5, NIPSNAP1, CRYM, GALNT11, DUSP16, ELMO2, MYOT, PRKCB, VRK3, ARID2, ATP10D, PTHLH, PCDH8, PTGFRN, FAM32A, SACK1H, KCNS2, UBE2Z, STK16, OCIAD1, BCS1L, PLPPR2, RASSF8, TMEM141, CSF3R, HLA-DPA1, INSM1, C5AR1, CASP1, JMJD4, SPECC1L, WDR77, KCNF1, DDA1, STXBP3, TMCC2, PIGZ, DCAF11, MLF1, HES4, PARD3, FAM162A, ZSCAN25, RAB29, KIF3B, NUB1, LY6E, CEP89, ZNF207, HTATIP2, TRIM22, MGA, CCNYL1, STK25, RTN4RL1, TRAM1L1, DYNC1LI2, AR, PPP1R7, TMTC3, HLA-DMA, GIMAP2, ZNF518B, JADE1, NSFL1C, BET1, ARFIP2, SNX9, MEF2D, ARL15, PRKD3, NFKBIZ, LYRM9, MICAL2, SYN1, ZNF26, PPP1R14C, NLE1, RAF1, H2AZ2, TAFA1, SLN, HNRNPA0, ADCYAP1, PLEKHM2, PNPT1, CCDC7, WAC, GRIPAP1, C2CD3, AP3B2, UST, NAIF1, BDNF, ACOX3, SEC14L4, MRPL55, TMEM31, TMF1, SNX27, CHRM1, AGO3, ZNF83, B4GALT7, DDX41, ARF3, GRIK1, TLR2, QTMAN, LUC7L3, PRMT1, TECPR1, CHD1, PCMTD1, ARK2C, SRPRB, TP53RK, PNRC1, KLF10, ZCCHC17, SCN3B, IL1R2, CGN, PMP22, PTP4A1, BCL2L13, HAS1, TTC19, CHRNB2, CNPY2, NAA35, CD177, IGF1, ANKS1B, CHAF1A, DHRS7B, NOL6, IL6R, ICA1L, RPS6, CRHR1, NAP1L1, BNIP3, RAB12, CSNK1A1, DNAL1, DHDDS, MAX, OLAH, AZIN1, BRWD1, SMKR1, LUZP1, MAPDA, MYOZ3, SLIT1, TMEM198, NEB, DOK6, RPL34, MAP3K12, MBD5, TMEM181, PACSIN2, RUSF1, ITIH4, TTC13, SLC52A2, MYADM, TRAPPC9, RBP4, MBOAT7, HRK, GNA13, CNOT9, FXYD7, TCTN3, DNAJC18, PGAM1, RPGRIP1L, CDK12, EP400, STOML1, CDIPT, SEMA4F, CTSS, KLHL35, AFF1, RPS27L, ATP6V0D1, IFT43, ITSN1, MED8, SUGP2, NEDD4, USP9X, RNPC3, HOPX, CRY2, FKBP5, TUBB2A, PTMA, ADAMTSL1, RBM4B, KIF5B, BHLHE41, CREB3L1, SLC11A2, PADI2, CLEC7A, SOX13, CPSF6, RBM12, PORCN, ATP11C, EPB41, IL15, TIFA, BACE2, SLC38A7, ZBBX, PACSIN1, POU3F2, PKIG, TMEM59, FDXACB1, PIM2, DNASE2, MID1IP1, CD59, WDR17, KTN1, IRS1, VASP, GRM2, TMEM18, CACNA1G, CDC42BPB, PDIA3, TDRD6, DNAJC14, KLHL24, DIS3L2, SLC44A5, POGK, USP7, ADGRB2, PHIP, ATM, SLIT3, ZNF875, MYO1B, SESN1, PAN2, CYP26B1, ZNF425, JMJD6, CDK2AP1, PHF20L1, ITPKB, ZMAT3, SMN1, N4BP1, TMEM9, EXO5, FCGR3B, DYNC2LI1, HSPBAP1, KANSL1, CHRNA2, EVI2B, ASS1, COPZ1, CBS, ATP6V0E1, ZFP64, RTL6, TMEM80, DNAJC30, C2CD2L, DNAJC19, SRRD, PEX3, AGPAT1, SAMD4A, HSD17B1, FARSA, ZBTB33, FAM111A, TBC1D2B, MAPT, AP2A2, CHLSN, TLN2, CLPTM1, MRPL28, ZNF346, ENAH, BTN3A1, CAP2, RDH11, CASP8, ESCO1, FAM174B, RPL7L1, UBE2I, CGREF1, ADD1, LRTM2, SEC22C, ATAD2, SDHC, EXOC6, SLC5A11, LSS, PDS5B, MOB3C, PPFIA1, LSM4, PRSS12, PALLD, RNF10, GUF1, SYNGR1, ADRA1D, PURA, PRP4K, MGRN1, TP53I11, FDFT1, CRTAP, IFNLR1, C6orf62, DENR, PLPPR4, CNTLN, PNOC, ACOT4, NPTXR, CD84, EOLA1, RORA, COG1, QDPR, POLR3C, BCL11A, NECTIN1, TRIM56, ITPRIP, GPS1, SUB1, CDK20, ANKRD6, ANKRD40, PAG1, EMP3, STRIP1, PTPRR, SREK1, PTPRC, PI4KA, CHD9, TRPM7, MITF, ZCCHC12, PPP4R2, TTPAL, STX1A, OTULIN, YWHAZ, FAM135A, ACTR10, MXI1, SCG3, FXYD6, KRT5, MAPK11, ITGBL1, TMEM205, MAST3, PIGS, ZNF512B, NRIP2, MBTD1, SGSM3, NRN1, BEST1, NAV3, SPART, CD74, TNFAIP3, GNG12, ARPP21, SLC17A7, MED20, ZNF764, SNIP1, CALCOCO2, TCEA2, PTPRG, IRF2BP2, TNIP2, CES2, TRIM9, GFRA2, CHAF1B, TCTA, CA4, HSD17B7, ZNF800, AGBL5, CCDC69, SAV1, CSTA, CDK5RAP2, RER1, RHOBTB3, CACNB3, NUFIP2, RAB27A, SH2D3C, CDIP1, ZNF652, CEP78, ADAMTS8, CFAP410, HLA-DOA, ST6GALNAC5, UHRF1
Column: Table_2.XLSX-DEGs_from_each_comparison-GSE48350_PCG
Caption: healthy brain samples, and 16,810 DEGs (79.76%) were reported in at least two comparisons (**Supplementary File S2**)  The DEGs from each comparison  Click here for additional data file

Genes (38): EID2B, GDF11, SAMD4B, NF2, ULK2, SALL3, KAT6A, EMC1, ANP32E, MID1IP1, CPEB3, NACC1, HMGN2, HEATR3, AKAP13, NLN, ZNF580, NUP155, NFIC, DIDO1, JUND, DTWD1, DOK3, U2AF2, SMG6, FBXO31, COL11A2, CCDC85C, GSDME, ZNF592, CLIP2, NUDT16L1, PEA15, BDH2, ZNF138, STMN1, DPF3, RER1
Column: Table_2.XLSX-DEGs_from_each_comparison-GSE5281_PVC
Caption: healthy brain samples, and 16,810 DEGs (79.76%) were reported in at least two comparisons (**Supplementary File S2**)  The DEGs from each comparison  Click here for additional data file

Genes (1490): HMBOX1, RAB2A, CACNG8, PLA2G2C, PDC, TMEM79, ZNF800, RCAN3, PTPRD, AMOT, VPS37D, MYO5A, USP20, CHRNA10, GIPC3, THY1, GABRG3, CP, LHFPL1, LYZL1, JSRP1, WDR18, CAPN6, AQP7, SRPX, PROSER3, CDK13, ZNF785, SACK1A, ANTXR2, PCNX2, FBXW12, OR1L6, MIER1, MYG1, IRGM, MYCBP2, GFRA3, GALM, TBC1D22B, FBXO43, PPP1CB, PROKR2, AP1S1, HPGD, PGGHG, ANK2, PXDNL, YBX3, TRIM35, FBXO36, HIGD1B, ERN2, KIF27, FIS1, APLP1, P2RY6, PSMB6, LRRC71, OR2T33, SERPINB8, CDC42EP3, TBX4, RAB3D, HELLS, HDAC11, SPMIP5, BTBD2, CGA, STRN, CCDC7, ASPHD1, OR10X1, NIP7, LCE3C, NAT1, PDCD1LG2, PSG7, MYH13, DKK4, CDH23, ZKSCAN3, SLC3A2, GTPBP4, PRDX2, PCDHGA8, SLC6A17, DNAH9, DPYSL3, PLEKHA8, DTNA, TTC21A, LBR, SPAG11B, BCLAF1, PVR, TMED10, ZSCAN10, USP44, KIF20B, CYP4B1, SLC25A20, BGN, ACOT4, PCK2, TXNDC17, GNG8, TRIM63, MACROD2, HMOX1, MADCAM1, MYOM3, TAGAP, CRYBA2, EVA1A, HSF5, BRMS1, DRG2, SLC1A2, RS1, MYO19, PTPRE, DPYS, CDA, ATG4A, ATP6V0D2, ERN1, SZRD1, RPL15, RHD, GAGE8, CD79B, SIGMAR1, DBN1, LIN28B, CAMKK2, MTHFR, DCAF5, HSPG2, FKBP1B, ADIPOR2, ADSS1, KRTAP3-1, ENOSF1, TIMM9, SLC12A7, FEN1, SPRY2, TMEM119, RELN, ART4, PSAP, MTFR1L, CEACAM3, EIF2S2, KRTAP10-5, OR52B2, SH3BP1, ODAPH, PRL, ADAD1, NEURL1, SLC15A3, ROPN1B, MRM1, NMT1, SPI1, RAN, EEF1A1, AQP4, BHMT, DMP1, UNC45B, RPL36A, PCDHA11, SIGLEC8, BNC1, ARHGEF6, NECAP1, DUOX2, CXCL5, DAZ1, DSG4, GOLT1B, GLOD5, TSSK4, TMC6, ADD1, OR5M10, OR4C46, KLK4, IP6K2, UGT1A3, PITX2, HOXD9, RSPH9, BCL2L13, PLCXD2, NKAIN3, ZDHHC7, ELK3, PKM, LYZL4, OR5AU1, SLCO3A1, BBS12, PLSCR2, ESX1, KPLCE, JAML, FAM135B, CSNK2A3, SF3B4, CD6, RHOV, AGGF1, PAIP1, TMEM40, KRTAP9-9, CDH19, SHD, CNN2, CCR1, C16orf54, PPP3R2, CRISP2, CDH17, WHRN, TRIM6, HSFY1, DAZ4, GPX7, MID1, CELA3B, IPCEF1, DLG4, PRELID2, FAXC, LRRK2, OR12D3, LCN9, DOK2, APEX2, ZNF71, DNAI1, LAX1, PADI6, CCDC185, OR5C1, CLU, CDK6, NEFM, ZNF280A, PMS2, RB1, GH1, ZNF687, SPOUT1, FGFR3, CYP7B1, IGSF22, TCF12, TBL1XR1, COL2A1, SH2D5, AADACL2, PADI1, LDHAL6A, SLC6A7, SERPINA1, G6PC2, FERD3L, TRNAU1AP, HUS1B, KLF11, DEPDC4, TCN1, TAPBP, DCAKD, AFF4, ANKRD24, PCSK2, CD2AP, TMPRSS11D, SNRNP48, MRPS18B, MTA2, AVPR2, ROCK2, SREBF2, DRC1, LRRC58, SYT9, CHRM2, DUT, GRIP1, OR4Q3, BMERB1, ZNF507, UPK1A, TMPRSS3, ZIC1, SLC37A2, RAB29, RSPH14, IRF5, ACSBG1, NCAPH, HBA1, IGFBP5, NRXN1, TNIP2, ANKMY2, SERP2, PSD2, PLPPR2, C6orf47, SNTG1, DNAH1, DMPK, ANKUB1, FTMT, SPATA13, LMBR1, PAWR, LGALS7, IL37, RANGRF, CD59, PRKX, ADAT3, MAPK7, CDC45, GSE1, FOXA2, KLRC4, MAB21L3, DNAJB8, SGSM3, LRRC55, POC5, NLRC5, NSD2, RAB11FIP4, FOXP4, GPER1, RSL24D1, ARHGAP35, FOXE3, B3GNT7, LRP5, PSMA7, INHBE, GPR139, IL36G, LETM2, FBXO17, SRMS, FCHO2, SLC5A10, CHI3L1, FCAMR, FGF2, SLC22A12, UGT2A3, USP2, IL17D, MMP12, SLC8A3, KAT2A, CHI3L2, GTF3C2, TMEM236, ESR2, DUSP6, QTGAL, UPK3B, ZNF221, MRPL46, TRHR, CAMLG, CYP19A1, PEDS1-UBE2V1, MTERF2, KANK3, PIMREG, CUX1, RPL23A, USB1, IFNA7, CYP2W1, TBX10, MSI1, SULT1A3, CDV3, NFXL1, CLDN15, COL5A2, PTPN2, GPR162, CASC3, GDF9, RPP21, ABCD3, YPEL2, ADAMTSL4, SLC6A6, PTPN18, TMEM52B, ST8SIA5, IPMK, NFKBIZ, PAPPA, FOXN2, SLC2A9, KCNE1, NNAT, AP5S1, ZNF76, GPR148, GLOD4, MOV10, ATP5F1C, LGALS3, STS, KIAA2013, IL26, XRN1, SLC66A1, STXBP2, PAIP2B, HOXB5, SLAMF7, SLC10A2, PLCXD1, BHLHE41, AMH, C1QBP, XKRX, C4BPA, AIFM3, PIAS3, PAIP2, SLC10A7, CARMIL3, CD300E, EIF2B1, MT2A, RPL28, DCLRE1C, CASP2, SF3B6, DNAAF1, EMP1, IZUMO1, ZNF44, CRYAB, BCL10, CNR1, TAC1, KRT73, NUMB, PSMB9, ICOS, NLRP8, SLC22A10, NFATC2, CDC42, RPL3, TNF, AMPD1, POTEA, HDAC10, ADCK2, FBXO2, DPP4, SH3BGRL, PTGES, PPP1R14A, UGT1A1, TMEM94, WWC2, APOBEC3C, PRB1, ARHGAP24, FOXN4, PCM1, FOXE1, NEIL1, PIH1D2, ENHO, SERPINA10, CYP2A7, GJA10, TBCA, SSX2, TNXB, KRT6B, ANKRD30B, SNX33, TTN, RAB7A, GPR137, COQ4, AREG, FRMPD3, KCNJ14, RAB7B, CD200R1, OR1A1, FSD2, PF4V1, TAS2R13, MALT1, SYNGR1, HEPACAM, KRT37, ABO, OXCT2, GPR156, MR1, HTR3D, TEAD1, CDC42BPG, SLC7A2, ZDHHC11, SFPQ, ZC3H3, CWF19L1, PNPLA1, ABI3BP, PLAC1, TOMM5, MELTF, ADNP, C3, GDF3, NT5DC2, MKI67, TMEM176B, AGMAT, ATP12A, COQ8A, PRSS12, PBRM1, PPP1R12C, ZNF630, HLA-DPB1, SERPINA7, BCAP29, FCER2, FLG, PAQR8, ATP7A, PDCD2, RASGEF1C, HMCN2, RHBG, CFHR3, MRE11, PRSS22, CSNK1D, EYS, RBBP8, SLIT1, DIP2B, ATP13A3, IFNLR1, PAQR9, ST8SIA4, ADD2, INKA2, IGF2, CYP4X1, P2RY13, TRPC6, CR2, UST, H2BW1, FBXL2, CDY2A, HERPUD2, GIGYF2, MAP1B, YY2, MRPL42, TMEM50B, TRAPPC9, COLGALT1, TACR3, TRAT1, GATA5, PRPSAP1, CCDC18, PTPRC, GALNT4, C19orf12, SEPTIN3, ZNF669, LONRF1, AQP12A, MAG, UGT1A9, KLHL41, OR2B3, SEC11C, TYR, NRBP1, CDC42EP2, B3GNT6, GRIFIN, SPIRE1, ITGA4, DAZ2, LUZP1, OR4F29, TLE4, TLE6, TRAF1, ZNF660, HEXD, ARG2, OR5AN1, ARL14, PRKAG3, TRIM49, BAG5, FBXO9, H3C1, FAM53B, DEFA6, GLRA2, TFDP3, FANCC, GAMT, TTLL2, VPS36, SKA3, IFNA17, TRIM67, LY86, TMPRSS12, PITPNM3, ZNF35, NDUFA3, H2BC12, ANKRD30A, SMCR8, GRIA4, C1orf35, ZNF214, ELF3, HLA-DMA, NISCH, ORMDL2, FOXH1, PSAPL1, SLC22A8, OGDHL, NDUFA10, TRIM36, IL27, HTRA3, PTDSS1, MED24, TAAR1, SNAP25, DPP9, TTYH2, TMPRSS6, TDRD5, MTMR10, PAK6, ANKLE1, BMPR1B, TH, CRX, OR8B8, FLRT2, BIN1, MACROH2A1, OXT, XAGE1B, TMBIM6, DENND2B, NECTIN1, AKAP14, CFAP92, ENSA, MAGEC1, CDH20, HERC4, PGM1, C1QTNF1, HK3, CD36, PCP2, MYO1F, TGFB1I1, PCID2, CD19, CALHM2, RNF186, IVD, GOLPH3L, WDR75, SNRNP27, SLCO1A2, SPR, OTOP3, ATXN2, EGFLAM, ARHGAP44, GKAP1, ERG28, OCRL, SELENOM, EIF4E2, KRTAP13-1, KIR2DL3, STRN3, HSPA1B, HK1, BLTP3A, ACTR1B, HTR3B, ZC3HAV1L, IL17RB, LAIR1, TRIM31, CYP7A1, PPIC, NLRP5, SOX4, IL38, RXFP1, DNAH6, ZNF296, VXN, OR4C11, UMOD, SRSF10, RAB22A, ZACN, UBP1, KLRC1, HNRNPH2, HIC1, PFKFB1, TECR, CHRDL1, MT1HL1, SRP14, IRF2BP2, NCAPG, HOXA2, DOCK3, HAMP, ACTN4, SOX6, UTF1, DENR, SOS1, HCST, ADRA1A, SOX30, NFYA, NFIX, ZNF485, NAP1L1, SPINT1, GPC4, SLC9A2, ADAM7, FCGRT, TREML1, DLGAP1, SPTBN2, PI15, RASEF, FXR1, HFM1, CCT7, ZBTB10, CARD14, MOB3B, HECTD4, NPFF, OR52A5, CABCOCO1, OR2S2, NREP, EFR3A, DMTF1, IL1RAPL2, GNA13, PNLIPRP2, ESM1, RHBDL3, IL23A, EOLA1, NUP93, ALDH1L1, ADAMTS12, INPP5D, UQCRQ, HMG20A, PCDHA1, GPRC6A, OSCP1, NPPB, NCOR2, MAGIX, MARCKSL1, KIAA0586, NDUFC1, TMED1, CHL1, MAP2, TAS2R4, OR2Z1, PIGL, CDIP1, RPLP2, FREM3, CCT6B, XYLB, BAX, OR4D11, MT3, ERH, OAS3, IQCN, CNGA2, TNFRSF13B, SOST, CHDH, PNLIPRP1, DYNC1I2, CPAMD8, RIMS2, JPH2, NEK5, TRPC7, NBPF1, SLC5A3, TSR3, CAPN10, PNPLA5, CORT, CYSLTR1, DENND3, PARPBP, MUC20, TAF6, PAGE2B, PDE6D, MMP16, TUBA1B, CAMK1D, PAX6, TTC6, OSBP2, MAOB, CCDC78, KCTD18, PDZD4, RPL9, PPIL4, WAS, CHCT1, AVPR1A, SLC60A2, MSTO1, GLIPR1L1, QSOX2, RHBDL2, RAB36, SLC7A8, SLC34A1, SLC25A4, FAM204A, GGTA1, GABRB1, SPDL1, ATP6V0A1, RFX3, HAVCR1, ZNF219, ACR, DUSP16, ESR1, TMEM207, SS18, OR4D6, BCL6, DSC3, ZNF570, FKBP10, PML, B4GALNT2, MSL1, LPA, GAPDH, ADRA1D, NAPA, PRMT6, PINK1, COQ6, NTS, PLXNC1, VPS26A, ENPP3, SLC25A31, C12orf56, PHOX2A, TMEM97, ZNF197, TMEM14A, DKKL1, HSP90AA1, ARSA, DENND4C, GABRB2, FMO5, RPS19, NAA30, NDUFA11, ARPC2, MMP10, RTP3, NPHP4, KCTD6, IYD, RPGRIP1, PRLR, PPP1R3C, SPAM1, MEGF6, ULK4, STAB1, UCN2, FLT1, ST18, DHRS3, SPDYC, ADAMTS2, GSTT2, TMEM222, CABP4, COA7, CNBP, SHBG, SLC8A1, LY6G6C, TPM4, MT1E, LCE1D, ZNF180, CAPN1, ANXA1, BBOF1, UBE2T, KIRREL2, GARNL3, SIRPB2, H4C8, PCYT1A, GALNT17, SULT6B1, C6, TSKU, LRRC8A, RNF40, WDR45B, ORC5, NLRP1, ACVR1B, RHOU, DEFB112, EN1, C6orf118, EXOC5, TFCP2L1, COL24A1, APOBEC4, SLC39A14, PLP2, ATP1A3, OR51I2, MAD2L1BP, UGT1A8, DLX4, PRKCG, TRIM16, HBD, TBC1D14, DEPDC1B, AMN, OR10G9, H2AP, TAT, GGN, NEK11, C1orf162, GFRA1, ANKRD2, PAX3, BHLHE23, PALLD, PI3, SMURF1, MYO7A, LAYN, CHGB, PPFIBP2, TTLL11, GPR3, INO80C, NR5A1, CXCL10, CEP135, NTF4, WBP1L, GRB14, LRFN1, GID4, PODXL2, BMP5, ACSM5, PCDHGA10, BTC, TNFRSF10C, OR6Y1, ITGB1BP1, KRTAP5-8, LSMEM2, IL17RA, FGF5, MAGEB2, STARD5, DDI1, RNF39, BCAR1, PEBP1, SLC39A4, PXMP4, OR8D2, PPP1R3B, MGME1, WDR24, MT1H, MYH8, SCGB1D1, PAX5, PDK2, OR1J1, CLIC2, OR52H1, CNGB3, MTNR1B, MAGEA11, POLR1B, KIR2DS5, OR5J2, SLC25A29, TGFBR1, CDCA4, EIF3C, PDE6C, BRD4, TPD52L3, SLFN5, TRIM55, KRT86, MOGAT3, KCNMB1, MAST2, MPZ, ZNF414, SHOX, POLG, SLC1A5, MTFP1, RASSF6, SATB1, DLX6, TCF19, FEZF2, TMCC2, CDK5R1, PITHD1, IL22, DDX18, ZCCHC14, CDKL2, PRKCH, DMRTA1, MMP1, SACK1C, BRPF3, GARRE1, ST6GAL2, AMELY, NME3, OGG1, TPSAB1, NTN3, PCGF5, ART1, GNB1L, OR10A2, C2orf66, HUNK, HOXD4, TMEM14B, MBD1, PDE6A, STK38, GLYATL2, SLC22A9, MTMR11, PXK, GJA4, CALD1, PSME3IP1, FLT3LG, ATMIN, PCDHGB3, SCFD1, SLC2A2, ZNF626, MSH6, SLC7A6, PCDHGC4, YTHDF1, DEUP1, PRMT2IP, C1QTNF6, OBSL1, OR2A4, COL14A1, ACY3, TMEM204, ELSPBP1, SORBS1, MRPS15, UGT8, DAD1, IL13RA2, ATF4, ALX1, FOLR2, ZNF709, CCL23, FXYD7, PRLH, CHRNA4, VPS37A, TIAM1, TFF2, BOK, IFT81, MTDH, C18orf54, DMC1, VASH2, KRTAP19-4, SLC17A1, MESP2, CFAP54, OR2T2, GDAP1, CRTAC1, CLEC3B, RUNX2, CFAP184, DNAJC18, CLNK, PIWIL1, ATXN10, SLC11A1, DCP1A, OR6B1, NDNF, ABCD1, HPSE, STEAP4, ABRACL, PRH1, TXLNB, RAB20, ZNF385B, WNT8A, OR6C4, ZPBP2, BRD10, RNF20, MUC17, KRT9, EPHA5, PNMA3, NOP56, CCDC54, USP14, CIP2A, ODF1, SCUBE1, SGPP1, RBBP6, OR14C36, RACK1, CTNND1, MUC5B, KCNA4, MSLN, NLRP12, KLK6, MIA3, ZNF609, C1orf141, SGCD, OSBPL11, GRIK5, PRDM16, GPC1, TRIM72, CPA3, ANAPC1, TAGLN2, SEC61G, RCAN2, RHOJ, NRP1, SYT6, PGBD3, ANK1, KRTAP13-2, C1QC, PAPOLG, VPS13A, PCDHAC2, TBX22, ONECUT2, PYCR2, ACER1, STK38L, IGFBP1, SLC9A6, APOBEC3F, LILRA6, GPR161, SAMD3, SHANK2, ENAM, TMEM86A, CLEC4M, SLC22A23, CHST9, PATZ1, DCAF10, KCNB2, C1QTNF8, ACSM2B, LCAT, ADAM29, GNMT, SLC52A3, SCN1B, VWA5A, CCL14, DERL1, RASSF8, PAH, CCDC14, ACTL7A, MARVELD3, MOB1A, PRKAB2, HNRNPA1, LCTL, SERPINA6, B3GALNT2, CCN5, FZD10, TMEM44, CXCL17, RGS11, NUMBL, DOCK4, HLA-DRB1, PDE6G, GHRH, CKAP2L, TRMT6, GATD3, ATP13A2, CRISP1, DAZAP2, IFNGR1, MIF, DNAAF3, SHCBP1, TFAP2E, HOXA11, ARSL, CD247, ZNF227, PRY2, SAMD5, TRPC4, GPRC5D, ANGPTL1, A3GALT2, MCF2, TATDN2, CPA5, WASHC3, SLCO4A1, ITCH, CCDC190, IL33, LCE2D, FAR1, OR6S1, TRIM10, GGT6, FREM1, PCDHGA3, DLEC1, ZNF625, FBXW10, C1orf185, RBM33, TGM3, S100A11, BEX3, GFAP, LRRIQ1, GNA12, SLC36A1, DSC1, ALOX12, SEMA4C, CFAP58, ACSF3, UBQLN1, XAGE3, DUX4, MS4A5, CDC25A, ZNF141, UIMC1, APOE, POTEB, TNIK, ARFGEF2, CYLD, KCNE2, KCNJ5, NR1I2, KCNA6, MAP1LC3B, FGF13, FGB, ACTRT1, NANOGP8, PAX4, TAOK3, LMAN1, MT1A, MEF2B, PRPF8, URI1, TTC3, ELK4, GNAZ, SLURP1, LHFPL2, GABBR1, EHMT1, TRMT5, OR10T2, DPPA5, SACK1F, PTPRN2, USP25, HBM, CCL18, SMN1, MPRIP, KCNV2, SLC47A2, PRTN3, NTMT1, DCAF12L1, ADAM28, NPPA, TEX13A, OR4A15, ABTB2, ING5, GAGE1, SLC22A13, DDAH1, CLPS, C10orf95, SPG21, SCGB1C1, CCDC40, DIO3, OR8H3, G3BP1, AMMECR1, ZNF782, KLK8, ANO6, DDX17, SPPL2C, COL4A3, SOX5, GNPTAB, BBS10, LCN10, EEF2, ENO3, VPREB1, PCNP, FBXO34, SLC4A1, RMP64, HELZ, EXOC3, H2AC12, LCE1E, CACNA1C, CDNF, PPP1R12A, PHETA1, OTOP2, NKD2, SLC67A1, C10orf71, CLEC12A, SLC36A3, ZNF284, G0S2, RCBTB1, ZNF346, COPB2, RBP3, RNF8, HMX3, NOS1, PHF20, TAS1R3, OTOS, AADACL4, ZNF331, OR4M2, OR51E2, SPATA19, MDFI, BTBD9, CLDN14, BEX4, HINT2, PCSK6, DOCK6, UBE2J1, GUCA1C, SFN, CASR, ANKS1B, ADPRH, GSTO2, GALK1, EPX, SPAAR, SLAMF8, IGFL4, MTFMT, KIF21A, TMEM266, SNX20, SIX3, ATXN7L1, DVL3, TSPYL4, KLB
Column: Table_2.XLSX-DEGs_from_each_comparison-GSE44768
Caption: healthy brain samples, and 16,810 DEGs (79.76%) were reported in at least two comparisons (**Supplementary File S2**)  The DEGs from each comparison  Click here for additional data file

Paper: PMC7083177 (part 3 of 5)
